Paper: PMC11108705
Source: Rummagene, which extracts columns of genes from supplementary tables. Genes are given as human symbols even where the study used another organism, and not in the table's order.

Column: v1.xml-Table_2-Gene_human
Genes (10): VAMP2, STX4, TAPBPL, TAPBP, B2M, ATP13A1, VAMP4, STX18, STX16, RAB6A
